Source: Rummagene, which extracts columns of genes from supplementary tables. Genes are given as human symbols even where the study used another organism, and not in the table's order.

Genes (8): AGA, ATM, FBN2, GLYAT, MPG, SERPINA1, TAT, TGM2
Column: 41598_2020_Article_70617.nxml--ANKA_sequence
Caption: strain to PbANKA, PbNK65, causes severe anemia in the absence of any detectable brain pathology**1**  Locations of all 21 SNPs that are different between the coding regions of ECM causing PbANKA and non-ECM causing PbNK65 parasitesAGAATATTTACCTATAATTGCATGAAGCCAGGAGATCTT

Paper: PMC7424516
